Source: Rummagene, which extracts columns of genes from supplementary tables. Genes are given as human symbols even where the study used another organism, and not in the table's order.

Genes (22): BLK, BMX, BTK, CSK, EGFR, ERBB2, ERBB4, FGR, FLT3, FYN, HCK, ITK, JAK3, LCK, LIMK1, LYN, PTK6, RIPK2, SRC, TEC, TXK, YES1
Column: 41598_2025_Article_7756.nxml-Table_1-Off-_target_name; 41598_2025_Article_7756.nxml-Table_2-Off-_target_name

Genes (15): BMX, BTK, CSK, EGFR, FLT3, FYN, HCK, ITK, LCK, LIMK1, LYN, RIPK2, TEC, TXK, YES1
Column: 41598_2025_7756_MOESM1_ESM.xlsx-Table_S3-Unnamed_2

Genes (587): ABCC8, ABCC9, ACE, ACE2, ACTB, ACTG1, ADAM29, ADAMTS13, ADD1, ADIPOQ, ADRA1A, ADRA1B, ADRA1D, ADRA2A, ADRA2B, ADRA2C, ADRB1, ADRB2, ADRB3, AGT, AGTR1, AGTR2, AICDA, AIFM1, AKAP12, AKT1, AKT2, AKT3, ANG, ANGPT1, ANGPT2, ANK2, APAF1, ASXL1, ATF2, ATG2B, ATM, ATP1A2, ATP1B1, ATP1B2, ATP1B4, ATP2A2, AVPR1A, AVPR1B, AVPR2, BAD, BAG1, BAK1, BAX, BBC3, BBS4, BCL2, BCL2A1, BCL2L1, BCL2L11, BCL2L12, BCL2L2, BCL3, BCL6, BCL7A, BCOR, BDKRB1, BDKRB2, BDNF, BID, BIK, BIRC2, BIRC3, BIRC5, BLNK, BMF, BMI1, BMP7, BNIP3, BNIP3L, BRAF, BSND, BTK, C1QTNF9B, C2, C7, CACNA1B, CACNA1C, CACNA1D, CACNA1H, CACNA1I, CACNA2D1, CACNA2D2, CACNB2, CALCA, CAMK2D, CAPN10, CASP1, CASP3, CASP4, CASP8, CASP9, CASQ2, CASR, CAV3, CCL17, CCL19, CCL2, CCL21, CCL22, CCL3, CCL4, CCN2, CCND1, CCND2, CCND3, CCNE1, CCR1, CCR4, CCR5, CCR7, CCRL2, CD163, CD19, CD22, CD24, CD247, CD27, CD36, CD37, CD38, CD40, CD40LG, CD44, CD47, CD5, CD52, CD69, CD72, CD74, CD79A, CD79B, CD80, CD83, CDC42, CDK4, CDK6, CDKN1A, CDKN1B, CDKN2A, CFLAR, CFTR, CHD2, CHEK1, CHGA, CHGB, CHRM1, CHRM2, CHRM3, CHUK, CLCNKA, CLCNKB, CMKLR1, COL18A1, COL1A1, COL1A2, COL3A1, COLQ, COMP, CRBN, CREB1, CREB3, CREB3L4, CREB5, CRP, CRY1, CSK, CTLA4, CTNNB1, CX3CL1, CX3CR1, CXCL12, CXCL13, CXCL2, CXCL8, CXCL9, CXCR3, CXCR4, CXCR5, CYP11B1, CYP11B2, DAPK1, DAXX, DDIT3, DDX3X, DHRS9, DIABLO, DICER1, DKK1, DKK2, DKK3, DLEU7, DMD, DOCK2, DRD1, DRD3, DRD4, DRD5, ECE1, EDN1, EDN3, EDNRA, EDNRB, EGR2, EIF2AK2, ELK1, ELK3, ELK4, EMILIN1, ENG, ENTPD1, ETS1, FAS, FBXW7, FCER2, FCGR2B, FCMR, FFAR3, FGA, FGB, FGF2, FGF21, FGG, FKBP1B, FLT1, FLT4, FMOD, FN1, FNDC5, FOXO1, FSTL1, FTO, FURIN, FXYD2, FZD3, FZD7, GAB1, GALNT11, GATA1, GJA1, GJA4, GJA5, GLI1, GLI2, GNB3, GPR183, GPR83, GREM1, GRK4, GSK3A, GSK3B, HCLS1, HCN4, HGF, HIF1A, HMGCR, HRK, HSD11B2, HSPA5, HSPB1, HSPBP1, HSPD1, HTR1A, HTR1B, HTR2A, HTR2B, HTR7, ICAM1, IFNG, IGF1, IGF1R, IKBKB, IKZF1, IKZF3, IL10, IL12A, IL12B, IL13, IL16, IL17A, IL17RC, IL1B, IL2, IL21, IL2RA, IL33, IL33R, IL4, IL6, IL9, IRAK1, IRF4, IRF8, ITGA4, ITGAL, ITGAM, ITGB1, ITGB2, ITK, ITPR1, JAK2, JDP2, JPH2, JUN, KCNA5, KCNB2, KCND3, KCNE1, KCNE2, KCNE5, KCNH2, KCNJ1, KCNJ2, KCNJ5, KCNJ8, KCNK2, KCNK3, KCNK9, KCNQ1, KDR, KLHL3, KLHL6, KLKB1, KLRK1, KMT2D, KNG1, KRAS, LAG3, LDOC1, LEF1, LEP, LGALS3, LIF, LMNA, LPL, LRP1B, LTB, LYN, LYPLA1, LYPLA2, MAP2K1, MAP3K8, MAPK1, MAPK13, MAPK3, MAPK8, MAS1, MCL1, MDM2, MED12, MET, MKKS, MME, MMP16, MMP2, MMP7, MMP9, MPO, MS4A1, MTDH, MTOR, MYC, MYD88, MYH7, NAMPT, NEDD4, NEURL1, NFAT5, NFATC1, NFATC2, NFATC3, NFATC4, NFKB1, NFKB2, NFKBIB, NFKBIE, NGF, NKX2-5, NLRP3, NOD1, NOS1, NOS2, NOS3, NOTCH1, NOTCH2, NPPA, NPPB, NPR1, NPR3, NR1H2, NR1H3, NR3C2, NRAS, NRIP1, NRP2, NUP155, PAK1, PAWR, PDE3A, PDE7A, PDE7B, PDGFA, PDGFB, PDGFRA, PECAM1, PIK3C2A, PIK3C2B, PIK3C2G, PIK3C3, PIK3CA, PIK3CB, PIK3CD, PIK3CG, PIM1, PIM2, PIM3, PITX2, PKD1, PKD2, PKP2, PLCG2, PLD1, PLEKHG5, PLXNB1, PMAIP1, POT1, PPARA, PPBP, PPP1CA, PPP1CB, PPP1CC, PPP1R1A, PPP1R3C, PRICKLE1, PRKAA1, PRKCA, PRKCB, PRKCZ, PRKD3, PRKG1, PTCH1, PTCRA, PTGER1, PTGER3, PTGFR, PTGIR, PTGIS, PTPN1, PTPN11, PTPN6, PTPRC, PYCARD, RAC1, RAF1, RAG2, RELA, RELB, REN, RHOA, RHOH, RIPK2, ROCK1, ROCK2, ROR1, RPS15, RYR2, SCN1B, SCN2B, SCN4B, SCN5A, SCNN1A, SCNN1B, SCNN1D, SCNN1G, SDC1, SELE, SELL, SELP, SEMA4D, SENP2, SERPINC1, SETD2, SF3B1, SFRP1, SFRP2, SFRP4, SGK1, SH2B3, SLC12A2, SLC12A3, SLN, SMARCA2, SNRPC, SOCS5, SPHK1, SPRY1, SRC, STAT3, STAT6, STK11, STK17B, SUFU, SYK, TACR2, TBX3, TBX5, TBXAS1, TCF3, TCL1A, TERT, TFRC, TGFB1, TGFB2, TGFBR1, TGFBR2, TGM7, THBD, THBS1, THRA, THRB, TIE1, TIMP1, TIMP2, TIMP4, TIRAP, TLR1, TLR10, TLR2, TLR3, TLR4, TLR5, TLR6, TLR7, TLR9, TNF, TNFRSF10A, TNFRSF10B, TNFRSF11A, TNFRSF13B, TNFRSF13C, TNFRSF17, TNFSF10, TNFSF11, TNFSF13, TNFSF13B, TP53, TP63, TRADD, TRAF1, TRAF2, TRAF3, TRAF5, TRIP10, TRPC3, TRPM7, TRPV4, TSHB, TSHR, UMOD, VCAM1, VEGFA, VEGFB, VEGFC, VEGFD, VIM, VIP, VWF, WAS, WIF1, WNK1, WNK4, WNT10A, WNT16, WNT3, WNT5B, WNT6, WNT9A, XIAP, XPO1, ZAP70, ZFHX3, ZMYM3
Column: 41598_2025_7756_MOESM1_ESM.xlsx-Table_S4-Unnamed_3

Genes (34): ADAM17, AKT1, AKT2, AKT3, ARG1, BCR, CCL19, CCL2, CCL3, CCL4, CD164, CD63, CD69, CD80, CD86, CTLA4, CXCL12, CXCL13, CXCR4, ENPP3, IDO1, IL10, IL17A, IL21, IL4, IL6, LAMP1, NFKB1, NOS2, PTK2, PTK2B, SELP, TGFB1, VEGFA
Column: 41598_2025_7756_MOESM1_ESM.xlsx-Table_S5-Unnamed_2

Genes (18): AKT1, AKT2, AKT3, ATP8A2, COL1A2, ERBB4, FGR, FYN, HCK, LYN, NFKB1, NOS3, PIK3CA, PRKCA, PRKCB, PTK2, RAC1, TEC
Column: 41598_2025_7756_MOESM1_ESM.xlsx-Table_S7A-Unnamed_1

Genes (17): AKT1, AKT2, AKT3, COL1A2, ERBB4, FGR, FYN, HCK, LYN, NFKB1, NOS3, PIK3CA, PRKCA, PRKCB, PTK2, RAC1, TEC
Column: 41598_2025_7756_MOESM1_ESM.xlsx-Table_S7A-Unnamed_3

Genes (19): ATP8A2, CACNA2D2, CACNB2, ERBB4, ESR1, FOS, LYN, MAPK1, MAPK3, OXTR, PIK3CA, PPP1R1A, PPP2CA, PTK2, SCN1B, SCN5A, SRC, TEC, ZFHX3
Column: 41598_2025_7756_MOESM1_ESM.xlsx-Table_S7B-Unnamed_1

Genes (18): CACNA2D2, CACNB2, ERBB4, ESR1, FOS, LYN, MAPK1, MAPK3, OXTR, PIK3CA, PPP1R1A, PPP2CA, PTK2, SCN1B, SCN5A, SRC, TEC, ZFHX3
Column: 41598_2025_7756_MOESM1_ESM.xlsx-Table_S7B-Unnamed_3

Genes (24): AKT1, AKT2, AKT3, AR, ATP8A2, CREB1, CXCR3, ERBB4, FLT3, IL10, IL6, JAK3, LCK, MAPK1, MAPK3, NFKB1, RELA, SP1, STAT1, STAT3, STAT5A, TBX1, TNF, VDR
Column: 41598_2025_7756_MOESM1_ESM.xlsx-Table_S7C-Unnamed_1

Genes (23): AKT1, AKT2, AKT3, AR, CREB1, CXCR3, ERBB4, FLT3, IL10, IL6, JAK3, LCK, MAPK1, MAPK3, NFKB1, RELA, SP1, STAT1, STAT3, STAT5A, TBX1, TNF, VDR
Column: 41598_2025_7756_MOESM1_ESM.xlsx-Table_S7C-Unnamed_3

Genes (28): ATP8A2, BLK, CFTR, CSK, ERBB2, ERBB4, MAPK1, MAPK3, MME, MMP9, MYC, NFKB1, NOS3, PLCG2, PRKCA, PRKCB, PRKCG, RAC1, RAC2, RAC3, RELA, RIPK2, ROCK1, ROCK2, SRC, TNF, VEGFA, VEGFD
Column: 41598_2025_7756_MOESM1_ESM.xlsx-Table_S7D-Unnamed_1

Genes (27): BLK, CFTR, CSK, ERBB2, ERBB4, MAPK1, MAPK3, MME, MMP9, MYC, NFKB1, NOS3, PLCG2, PRKCA, PRKCB, PRKCG, RAC1, RAC2, RAC3, RELA, RIPK2, ROCK1, ROCK2, SRC, TNF, VEGFA, VEGFD
Column: 41598_2025_7756_MOESM1_ESM.xlsx-Table_S7D-Unnamed_3

Paper: PMC12314036
